Paper: PMC7865621
Gene lists read by software from the paper's tables and supplementary files (Rummagene). Names were converted to human gene symbols, whatever the organism studied; row order is not kept.

Column: ijms-22-01189.nxml--Marker
Caption: samples from 30 CRC cases and 30 controls are presented in Figure 5 and **Table 5**  Diagnostic performance of 14 biomarkers overlapping between LC/MRM-MS and IpA measurements for detecting CRC cases from participants in screening colonoscopyAUC (95% CI)A1BGA2HSC4BPAC6CA1CD5HSPA5IGHG1PLS2S100A9SAPSERPINF2SPARCTR
Genes (11): C6, A1BG, CD5, SERPINF2, CA1, SPARC, HSPA5, C4BPA, AHSG, S100A9, LCP1
